Paper: PMC12408355
Gene lists read by software from the paper's tables and supplementary files (Rummagene). Names were converted to human gene symbols, whatever the organism studied; row order is not kept.

Column: JCMM-29-e70838-s001.docx-0-Target_Name
Genes (11): SLCO1A2, SLCO1B1, SLCO1B3, SLCO1C1, SLCO2A1, SLCO2B1, SLCO3A1, SLCO4A1, SLCO4C1, SLCO5A1, SLCO6A1
